Paper: PMC4615630
Source: Rummagene, which extracts columns of genes from supplementary tables. Genes are given as human symbols even where the study used another organism, and not in the table's order.

Column: krnb-12-09-1068496.nxml--RBP
Caption: GO-terms associated with the 19 RBPs in order to elucidate their cellular localization (see **Table 1**)  Overview of all RNA-binding proteins and their associated GO termsALKBH5C17ORF85C22ORF28CAPRIN1ELAVL1EWSR1FUShnRNPCIGF2BP1MOV10PTBPUM2QKISFRS1TAF15TARDBPTIA1TIAL1ZC3H7B
Genes (16): ALKBH5 CAPRIN1 ELAVL1 EWSR1 FUS IGF2BP1 MOV10 PTBP1 PUM2 QKI SRSF1 TAF15 TARDBP TIA1 TIAL1 ZC3H7B
